Gene lists read by software from the paper's tables and supplementary files (Rummagene). Names were converted to human gene symbols, whatever the organism studied; row order is not kept.

Genes (1491): AACS AAMDC ABCA1 ABCB7 ABCC3 ABHD4 ABHD5 ABLIM3 ABR ACKR3 ACOT7 ACSBG1 ACSL6 ACTA2 ACTL6A ACTL6B ACTN2 ACTR3B ADAM11 ADAM17 ADAM23 ADAM9 ADAMDEC1 ADAMTS5 ADAMTS8 ADARB2 ADCY2 ADCYAP1 ADGRB2 ADGRB3 ADGRL1 ADGRL4 ADIRF ADM ADRA2A AEBP1 AGPAT5 AGTPBP1 AK2 AK5 AKAP11 AKAP5 AKAP6 ALDH2 ALDOC ALG6 ALOX5AP AMPH ANG ANGPT2 ANGPTL2 ANK3 ANKRD46 ANKS1B ANXA1 ANXA11 ANXA2 ANXA3 ANXA5 AP2A2 AP3B2 AP3M2 APBA2 APBB1 APH1A APLP1 APOBEC3B APOBEC3G APOC1 AQP1 ARAF ARF3 ARHGAP15 ARHGAP44 ARHGDIB ARHGDIG ARHGEF6 ARHGEF9 ARNT2 ARPC1B ARSJ ASIC2 ASPA ASPHD1 ASPM ASPN ASRGL1 ATAD2 ATP1A2 ATP1A3 ATP1B1 ATP2B1 ATP2B2 ATP2B3 ATP6V0A1 ATP6V0D1 ATP6V0E1 ATP6V1A ATP6V1B2 ATP6V1E1 ATP6V1G2 ATP6V1H ATP8A1 ATP8A2 ATP9A ATRAID ATRNL1 AUH AURKA AVPI1 B2M B3GALT2 B3GAT1 B4GALNT1 B4GALT4 B4GALT6 BARD1 BASP1 BAX BAZ1A BCHE BCL11A BCL11B BCL2A1 BCL2L2 BCL7C BDNF BEGAIN BET1 BEX1 BEX4 BGN BIN1 BIRC5 BLCAP BLM BMERB1 BNIP2 BRINP2 BSCL2 BSN BST2 BTBD8 BTG1 BTG3 BTN3A2 BTN3A3 BUB1B BZW1 C14orf132 C1QB C1RL C1S C1orf115 C1orf216 C3 CA10 CA11 CA12 CA3 CA4 CABP1 CACNA2D2 CACNA2D3 CACNB1 CACNB2 CACNB3 CACNB4 CACNG2 CACNG3 CADM3 CADPS2 CALB1 CALB2 CALCRL CALD1 CALM1 CALM3 CALU CAMK1D CAMK1G CAMK2A CAMK2B CAMK2G CAMK2N1 CAMK4 CAMKK2 CAMKV CAMTA1 CAMTA2 CAP2 CAPG CAPN2 CARD8 CASP1 CASP3 CASP4 CASP6 CASP7 CAV1 CAVIN1 CBFA2T3 CBFB CBX3 CBX6 CBX7 CCDC102B CCDC177 CCDC92 CCK CCKBR CCNA1 CCNA2 CCNB1 CCNB2 CCNE2 CCP110 CD14 CD163 CD200 CD248 CD302 CD44 CD48 CD53 CD58 CD63 CD74 CD9 CD93 CDC20 CDCA4 CDH11 CDH12 CDH18 CDH22 CDH7 CDH8 CDH9 CDK2 CDK4 CDK5R1 CDKN1A CDKN2C CDKN3 CEBPD CELSR3 CENPA CENPE CENPF CENPM CENPQ CENPU CEP170B CEP55 CFI CHD5 CHEK1 CHGA CHGB CHI3L1 CHI3L2 CHN1 CHN2 CHRNA9 CHST1 CISD1 CIT CKB CKLF CKS1B CKS2 CLASP2 CLCN4 CLDN10 CLEC2B CLEC5A CLIC1 CLIC4 CLIP3 CLN5 CLSTN1 CLSTN2 CLSTN3 CLTB CMAS CMTM6 CNGA3 CNKSR2 CNN3 CNNM1 CNTN1 CNTN6 CNTNAP1 CNTNAP2 COL1A1 COL1A2 COL3A1 COL4A1 COL4A2 COL5A1 COL5A2 COL6A2 COLGALT1 COQ2 COTL1 COXFA4L2 CP CPEB1 CPNE3 CPNE6 CPVL CREB3L2 CRH CRHBP CRLF1 CROT CRY2 CRYM CSPG4 CSRP2 CSTA CTNNA2 CTNNAL1 CTSC CTSK CTSL CTSS CX3CL1 CXCL10 CXCL9 CXCR4 CYBA CYBB CYFIP2 CYP26B1 CYP46A1 CYREN CYRIA CYTL1 DAAM2 DBF4 DBI DBNDD2 DCLK1 DCPS DDB2 DDHD2 DDN DDR1 DDR2 DDX24 DDX25 DDX39A DENND2A DENND2D DEPDC1 DEPP1 DERA DERL2 DGKB DGKI DGKZ DHFR DHX40 DIO2 DIP2C DIRAS2 DKK3 DLG2 DLGAP2 DMTN DMXL2 DNAJC12 DNAJC6 DNALI1 DNASE2 DNM1 DNM3 DOC2A DOCK3 DONSON DPY19L1 DPYD DPYSL3 DRC9 DRD1 DSE DTL DTNB DTYMK DUSP2 DUSP26 DUSP8 DYNC1I1 DYNLT1 ECM2 ECT2 EDEM2 EDNRA EEF1A2 EEF1AKMT3 EFEMP1 EFEMP2 EGFR EGR3 EHD3 EHD4 EIF4A1 EIF4EBP1 ELAPOR1 ELAVL2 ELAVL4 ELF1 ELOVL4 EMP1 EMP3 EMX2 EN1 ENC1 ENO2 ENPEP ENPP2 ENTPD3 ENTPD6 ENTR1 EPB41L1 EPB41L3 EPCIP EPHA4 EPHB6 EPS15 ERBB4 ERC2 ETNPPL ETV1 EVL EXO1 EXOSC8 EZH2 F13A1 F2R FA2H FAAH FABP3 FABP6 FAIM2 FAM111A FAM131A FAM50B FANCI FAS FBXL15 FBXL2 FBXO2 FBXO41 FBXO5 FBXW7 FCER1G FCGBP FCGR2A FCGR2B FCGRT FEZF2 FGF12 FGF13 FGF9 FGFR3 FGL2 FHOD3 FKBP10 FKBP14 FKBP1B FLNA FLRT1 FLRT2 FLVCR2 FMOD FN1 FNDC3B FOXM1 FPGT FSTL1 FUT9 FXYD1 FXYD5 FXYD7 FZD2 FZD7 GABARAPL1 GABBR1 GABBR2 GABRA1 GABRA2 GABRA4 GABRA5 GABRB1 GABRB3 GABRD GABRG2 GAD2 GADD45A GALNT14 GAS1 GBE1 GBP1 GBP2 GCC2 GDAP1L1 GDI1 GEM GEMIN6 GFOD1 GHITM GINS1 GINS2 GINS3 GLA GLRB GLS GLS2 GMFG GMNN GNAI1 GNAI3 GNAL GNAO1 GNAZ GNB5 GNG12 GNG3 GNG5 GOT1 GOT2 GPC5 GPNMB GPR22 GPR65 GPR88 GPRASP1 GPRASP3 GPX7 GREM2 GRIA1 GRIA2 GRIA3 GRIN1 GRIN2A GRM3 GRM7 GSDME GTSE1 GUCY1A1 GUCY1B1 H1-2 HABP4 HAGH HAS2 HAT1 HBQ1 HCK HCLS1 HDAC1 HECW1 HERC1 HERC5 HEXB HIF1A HIVEP2 HK1 HK2 HLA-A HLA-B HLA-C HLA-DMA HLA-DMB HLA-DPA1 HLA-DPB1 HLA-DRA HLA-E HLA-F HLF HMG20B HMGB2 HMGN1 HMMR HMOX1 HNMT HOMER1 HOXA10 HOXA4 HOXA5 HOXA7 HOXB2 HOXB7 HPCA HPCAL1 HPCAL4 HPRT1 HPS5 HPSE HS3ST2 HS3ST3A1 HSD17B10 HSPA12A HSPA2 HSPB3 HSPH1 HTR1E HTR2A HTR2C HYAL2 ICAM5 ID3 ID4 IDH1 IDI1 IDS IFI16 IFI30 IFI44 IFIH1 IFRD1 IFT56 IGF2BP2 IGF2BP3 IGFBP2 IGFBP3 IGFBP5 IGFBP7 IGFLR1 IL13RA1 IL18 IL1RAP IL1RAPL1 INA INPP4A INPP5A INPP5F INTS13 IQGAP1 IQGAP2 IQSEC1 IQSEC2 IQSEC3 IRAK4 IRF1 ISG20 ITGA7 ITGB2 ITGB3BP ITPKA ITPR1 ITPRID2 JAG1 JAM2 JPH3 KALRN KBTBD11 KCNAB1 KCNAB2 KCNB1 KCNE4 KCNJ3 KCNJ6 KCNK1 KCNK10 KCNK12 KCNK3 KCNMA1 KCNMB4 KCNN1 KCNS1 KCNV1 KDELR2 KHDRBS2 KIAA0319 KIAA0513 KIAA1549L KIF14 KIF15 KIF17 KIF1A KIF20A KIF21B KIF23 KIF2C KIF3A KIF3C KIF4A KIF5A KIF5C KIFAP3 KIFBP KIT KLHDC8A KLHL2 KLHL3 KLK6 KLK7 KNTC1 KRCC1 KRT17 LAIR1 LAMA2 LAMA4 LAMB1 LAMB2 LAMC1 LAMP5 LANCL1 LAP3 LAPTM4A LAPTM5 LARGE1 LARP6 LBR LDB2 LDOC1 LEFTY2 LGALS1 LGALS3 LGALS3BP LGI1 LHPP LHX6 LIMA1 LIMS1 LIN7B LMAN2 LMNB1 LMO3 LOX LOXL1 LPL LRP10 LRRC17 LRRTM2 LSM5 LTBP1 LTF LUM LXN LY6H LY96 LYPLA1 LYZ MACIR MAD2L1 MADD MAFB MAL MALT1 MAN2B1 MANEA MAP1A MAP1B MAP2K1 MAP2K4 MAP3K7CL MAP7 MAPK10 MAPK8IP2 MAPRE1 MAPRE3 MAPT MAST1 MAST3 MATK MATN2 MBP MCL1 MCM2 MCM3 MCM5 MCUB MDFIC MDH1 MDK ME1 MEF2C MELK MEOX2 MEST METRN METTL1 MEX3C MFSD1 MGLL MGP MICAL2 MKI67 MLLT11 MMD MMP2 MMP9 MNDA MNS1 MOAP1 MOB1A MOBP MOG MORC4 MPZL1 MRAS MRC2 MREG MRPL42 MRTFB MS4A4A MS4A6A MSN MTHFD2 MTMR11 MTMR9 MXRA5 MXRA8 MYC MYCBP MYCBP2 MYDGF MYO1F MYOM2 MYRIP MYT1L NAGA NAGLU NAIP NAP1L2 NAP1L3 NAT1 NAV3 NBEA NBL1 NCALD NCAPG2 NCAPH NCDN NCF2 NDC1 NDC80 NDEL1 NDN NDRG2 NDRG3 NDRG4 NDST3 NDUFB8 NECAP1 NECAP2 NEDD4 NEDD4L NEFH NEFL NEFM NEK2 NELL1 NELL2 NES NEUROD2 NEUROD6 NFE2L2 NIBAN1 NID1 NID2 NISCH NKRF NMB NMI NMNAT2 NNAT NNMT NOL11 NOL4 NOS1AP NOTCH2 NOX4 NPC2 NPL NPTN NPTX1 NPTX2 NPTXR NPY NPY1R NR3C2 NR4A2 NRAS NRGN NRIP3 NRN1 NRXN1 NRXN3 NSF NSG2 NSMF NT5DC2 NT5DC3 NTSR2 NUAK1 NUDT1 NUDT11 NUP107 NUP205 NUP37 NUP54 NUPR1 NUSAP1 NXT1 NXT2 OAS1 OAS3 OAT OCA2 ODC1 OGDHL OIP5 OLFM1 OLFML3 OMG OPCML OPRK1 OPTN OSBPL1A OXCT1 OXR1 P2RX5 P3H1 P3H2 P4HA1 PAICS PAIP2B PAK1 PAK3 PAK5 PAK6 PALLD PALM PAQR6 PARP12 PARP4 PBK PBX3 PCDH8 PCDH9 PCLAF PCLO PCNA PCP4 PCSK1 PCSK2 PDE1A PDE2A PDE4DIP PDE8B PDGFC PDIA4 PDIA5 PDIA6 PDLIM3 PDPN PDYN PEG3 PENK PEX5L PFKP PFN1 PGBD5 PGLS PGM3 PHACTR1 PHLDA1 PHYHIP PI4KA PIGN PIGZ PIMREG PIN1 PIP4K2A PITRM1 PLA2G2A PLA2G4A PLAAT4 PLAC8 PLAT PLAU PLAUR PLCB1 PLCL2 PLD3 PLEKHA1 PLEKHF2 PLGRKT PLK2 PLLP PLOD1 PLOD2 PLOD3 PLP1 PLP2 PLPPR4 PLSCR1 PLTP PLVAP PNMA2 PNOC POGLUT2 POLE2 POPDC3 POSTN POT1 POU3F2 PPEF1 PPFIA2 PPFIA4 PPIB PPIC PPL PPM1H PPP1R13B PPP1R14B PPP1R16B PPP1R1A PPP1R7 PPP1R9A PPP2R2B PPP3CA PPP3CB PPP3R1 PPP4C PPP4R1 PRC1 PRDX4 PREPL PRIM1 PRKACB PRKAR1B PRKAR2B PRKCQ PRKD1 PRKD3 PRMT3 PRMT8 PRNP PROS1 PRPH2 PRRX1 PRSS23 PRSS3 PSD PSD3 PSMB8 PSMB9 PTBP1 PTGS1 PTH2R PTPN3 PTPN4 PTPRC PTPRD PTPRK PTPRM PTPRN PTPRN2 PTPRR PTPRT PTPRZ1 PTTG1 PTTG1IP PTX3 PVALB PXDC1 PXDN PYCARD PYGL PYGM QDPR R3HDM1 R3HDM2 RAB11FIP2 RAB11FIP5 RAB13 RAB15 RAB20 RAB26 RAB27A RAB32 RAB33A RAB3A RAB3B RAB40B RAB6B RAB9A RACGAP1 RACK1 RAD51AP1 RAI14 RAI2 RALYL RAP1GAP RAP1GDS1 RAPGEF2 RAPGEF4 RAPGEF5 RAPGEFL1 RASAL1 RASGRF1 RASGRP1 RASL10A RASL11B RBBP8 RBFOX1 RBFOX2 RBMS1 RBP1 RBP4 RCAN1 RCAN2 RCN1 RDX REEP1 RELN REPS2 RFC2 RFC4 RFC5 RFWD3 RGL2 RGS1 RGS20 RGS4 RGS7 RHOBTB2 RHOC RIMBP2 RIMS1 RIMS2 RIMS3 RIPK1 RIT1 RNASE2 RNASE4 RNASEH2A RND2 ROGDI RP2 RPE65 RPH3A RPLP0 RPN2 RPS27L RPS6KA2 RRM2 RTN1 RTN2 RTN3 RTP4 RUNDC3A RUNDC3B RUNX1T1 RUSC2 RYK RYR2 S100A1 S100A10 S100A11 S100A4 S100A6 S100A8 S100A9 SAMSN1 SAR1B SAT1 SATB1 SCAMP5 SCG5 SCIN SCN1B SCN2A SCN3B SCN8A SCUBE2 SDF2L1 SEC11A SEC14L5 SEC61A1 SEC61A2 SEC61G SEMA4D SERPINA3 SERPINB1 SERPINE1 SERPINH1 SERPINI1 SEZ6L2 SFRP4 SGSM2 SH3BP5 SH3GL2 SH3GL3 SH3GLB1 SH3GLB2 SHANK2 SHC3 SHCBP1 SHMT2 SHOX2 SHTN1 SIDT1 SINHCAF SIRPA SLAMF8 SLC12A5 SLC13A4 SLC16A1 SLC16A4 SLC17A6 SLC17A7 SLC1A1 SLC1A2 SLC1A6 SLC25A13 SLC25A22 SLC27A2 SLC30A3 SLC35D2 SLC35F2 SLC38A1 SLC38A6 SLC39A1 SLC39A14 SLC43A3 SLC4A3 SLC6A1 SLC6A15 SLC7A7 SLC8A2 SLC9A6 SLIT1 SLIT2 SLIT3 SLITRK5 SMAD5 SMC4 SMC5 SMPX SNAI2 SNAP23 SNAP25 SNAP91 SNAPC1 SNCA SNCAIP SNCB SNCG SNPH SNRPG SNX5 SNX7 SOAT1 SOCS2 SOD2 SORBS2 SORCS3 SOSTDC1 SOWAHC SOX11 SOX2 SOX4 SOX9 SP110 SPAG5 SPARC SPATA6 SPC25 SPINT2 SPOCK1 SPOCK3 SPON2 SPP1 SPRY1 SPRY4 SPTAN1 SPTBN2 SPTSSA SQOR SRBD1 SRGN SRPX SRPX2 SSBP3 SSR2 SST SSTR2 SSX2IP ST6GALNAC5 STAB1 STAC STAT3 STAT4 STEAP3 STIL STK17A STK38 STMN4 STON1 STT3A STX10 STX1A STXBP1 STXBP5L STXBP6 STYK1 SUCLG2 SULT1A1 SULT4A1 SUSD4 SV2A SV2B SV2C SYN2 SYN3 SYNE2 SYNGR3 SYNJ1 SYNJ2 SYP SYPL1 SYT1 SYT13 SYT17 SYT5 TAC1 TAC3 TACC3 TAGLN TAGLN2 TAGLN3 TANK TAP1 TBC1D9 TBR1 TCEAL2 TCEAL9 TCF12 TCF7L1 TCIM TCIRG1 TCTN1 TENT5A TERF2IP TESC TF TFEC TFPI TGFB1I1 TGFBI TGIF1 THEMIS2 THY1 TIMELESS TIMP1 TIMP4 TIPIN TLCD3A TLN2 TLR1 TLR2 TLR3 TM2D3 TM9SF1 TMCC2 TMCO1 TMED1 TMED5 TMEM140 TMEM168 TMEM255A TMEM268 TMEM35A TMEM38B TMEM39A TMEM45A TMEM59L TMEM74B TNC TNFAIP6 TNFAIP8 TNFRSF12A TNFRSF1A TNIP2 TNNT1 TNPO1 TOLLIP TOP2A TP53I3 TPD52L1 TPM4 TPPP TPST1 TPX2 TRAF3IP2 TRAM1 TREM1 TREM2 TRHDE TRIB2 TRIM21 TRIM22 TRIM24 TRIM36 TRIM37 TRIM38 TRIM5 TRIP10 TRIP6 TRMT13 TSEN34 TSPAN12 TSPAN6 TSPAN7 TSPO TSPOAP1 TSPYL1 TSPYL2 TSPYL4 TSPYL5 TTC23 TTK TUBA4A TUBB2A TULP4 TUSC3 TWF1 TWSG1 TXNIP TYMS TYRO3 TYRP1 UBD UBE2C UCHL1 UCP2 UNC13A UPP1 UROS USP11 USP3 VAMP2 VAMP5 VAMP8 VCAM1 VCAN VEGFA VEZF1 VIM VIP VIPR1 VSNL1 WASF1 WASF3 WDR47 WDR7 WEE1 WFDC1 WIF1 WNT10B WNT5A WWTR1 XK YBX1 YBX3 YES1 YPEL1 YWHAH YWHAZ ZC3HAV1 ZFP36L2 ZIC1 ZMAT4 ZMYM1 ZNF20 ZNF217 ZNF22 ZNF248 ZNF3 ZNF365 ZNF536 ZNF83 ZWINT ZYX
Column: 41598_2019_43173_MOESM6_ESM.xls-1500-Gene_List_C_List_of_1500_differentially_expressed_gene_set_that_were_overlapped_between_all_three_datasets_of_TCGA_GBM_samples
Caption: identify most tumour specific relevant genes for clustering. We identified differentially expressed genes between G**B**  Gene List B_1500 Gene-Set

Genes (497): ABCC3 ACKR3 ACSBG1 ACTA2 ADAMDEC1 ADGRB3 ADGRL4 ADIRF ADM AEBP1 ALDOC ALOX5AP AMPH ANGPT2 ANXA1 APOBEC3B APOBEC3G APOC1 AQP1 ARSJ ASPA ASPM ASPN ATP1A2 ATP6V1G2 B3GAT1 BASP1 BCHE BCL2A1 BEX1 BIRC5 BLM BRINP2 BST2 BUB1B C14orf132 C1QB C1RL C1S C3 CA12 CA3 CADPS2 CALCRL CAMK2B CAMTA1 CASP1 CASP4 CAV1 CAVIN1 CCDC102B CCK CCNA2 CCNB1 CCNB2 CD14 CD163 CD44 CD48 CD53 CD74 CD93 CDC20 CDKN1A CDKN3 CENPF CENPU CFI CHGA CHGB CHI3L1 CHI3L2 CHRNA9 CHST1 CKS2 CLASP2 CLDN10 CLEC2B CLEC5A CNGA3 CNTN1 COL1A1 COL1A2 COL3A1 COL4A1 COL4A2 COL5A1 COL5A2 COL6A2 CP CPVL CRYM CSRP2 CSTA CTNNA2 CTSC CTSK CTSS CXCL10 CXCL9 CXCR4 CYP46A1 CYTL1 DAAM2 DCLK1 DDR2 DDX25 DENND2A DENND2D DEPDC1 DEPP1 DGKB DIRAS2 DNM3 DPYD DRC9 DSE DTL DYNC1I1 ECM2 ECT2 EDNRA EEF1A2 EFEMP1 EGFR EGR3 EHD3 ELAVL4 EMP1 EMP3 EMX2 EN1 ENPP2 EPB41L3 EPCIP EPHA4 ERBB4 ERC2 ETNPPL ETV1 EZH2 F13A1 F2R FA2H FANCI FAS FBXL2 FCER1G FCGBP FCGR2A FCGR2B FGF13 FGFR3 FGL2 FHOD3 FLRT2 FMOD FNDC3B FUT9 FXYD1 FZD7 GABBR1 GABBR2 GABRB1 GAS1 GBP1 GBP2 GEM GINS1 GINS2 GLRB GNAI1 GNAO1 GNG3 GPC5 GPNMB GPR65 GPRASP1 GRIA2 GRIA3 GRM3 GUCY1A1 H1-2 HAS2 HCK HCLS1 HERC5 HLA-DMA HLA-DMB HLA-DPA1 HLA-DPB1 HLA-DRA HMMR HMOX1 HOXA10 HOXA4 HOXA5 HOXA7 HOXB2 HOXB7 HPCAL4 HS3ST3A1 HSPA12A HSPA2 ID4 IFI30 IFI44 IGF2BP2 IGF2BP3 IGFBP2 IGFBP3 IGFBP5 IL13RA1 IL1RAP INA INPP5F IQGAP2 ITGA7 ITGB2 KBTBD11 KCNB1 KCNE4 KCNK1 KCNMB4 KIF15 KIF1A KIF20A KIF21B KIF2C KIF4A KIF5C KIT KLHDC8A KLK6 LAMA2 LAMB1 LAMP5 LDB2 LEFTY2 LGALS3 LGI1 LMNB1 LMO3 LOX LOXL1 LPL LRRC17 LRRTM2 LTBP1 LTF LUM LXN LY6H LY96 LYZ MAD2L1 MAFB MAL MAP3K7CL MAPT MATN2 MBP MCM2 MDK ME1 MELK MEOX2 MEST MGP MLLT11 MMP2 MMP9 MNDA MOBP MOG MREG MS4A4A MS4A6A MXRA5 MYRIP MYT1L NAP1L2 NAP1L3 NAV3 NBEA NCALD NCF2 NDC80 NDN NDRG2 NDRG4 NEFL NELL2 NES NIBAN1 NID1 NID2 NMB NMNAT2 NNAT NNMT NOL4 NOX4 NPL NPTX1 NPTX2 NPY NR3C2 NRGN NRIP3 NRN1 NRXN1 NSG2 NT5DC2 NTSR2 NUDT11 NUSAP1 OAS1 OAS3 OIP5 OLFM1 OMG OPCML PAK3 PAQR6 PBK PCDH8 PCDH9 PCP4 PCSK1 PDE8B PDIA5 PDPN PEG3 PGBD5 PHACTR1 PHLDA1 PIMREG PLA2G2A PLA2G4A PLAAT4 PLAC8 PLAT PLAU PLAUR PLK2 PLLP PLP1 PLP2 PLPPR4 PLTP PLVAP POLE2 POPDC3 POSTN POU3F2 PPL PPP1R9A PRC1 PRIM1 PRKAR2B PRKD1 PROS1 PRRX1 PRSS23 PTGS1 PTPRC PTPRD PTX3 PXDN PYCARD PYGL RAB32 RAB33A RAD51AP1 RALYL RAP1GAP RAPGEF4 RASGRP1 RBP1 RCAN1 RCAN2 REEP1 RGS1 RGS20 RGS4 RNASE2 RNASE4 RPE65 RPH3A RRM2 RTN1 RTP4 RUNDC3A S100A1 S100A11 S100A4 S100A8 S100A9 SAMSN1 SATB1 SCIN SCN3B SCUBE2 SEC61G SERPINA3 SERPINB1 SERPINE1 SERPINI1 SEZ6L2 SFRP4 SH3GL2 SHTN1 SLC16A4 SLC1A2 SLC38A1 SLC39A14 SLC4A3 SLC6A1 SLITRK5 SNAI2 SNAP25 SNAP91 SNCAIP SOCS2 SOD2 SOX11 SOX4 SPC25 SPOCK1 SPON2 SPRY1 SPRY4 SRGN SRPX SRPX2 STAB1 STAC STEAP3 STMN4 STON1 STXBP1 SULT1A1 SUSD4 SYNGR3 SYT1 TAC1 TAGLN TAGLN3 TCEAL2 TCIM TF TFPI TGFBI THEMIS2 THY1 TIMP1 TIMP4 TLR2 TMEM140 TMEM255A TMEM35A TMEM45A TNC TNFAIP6 TNFAIP8 TOP2A TPD52L1 TPX2 TREM1 TREM2 TRIB2 TRIM22 TRIM36 TSPAN12 TSPAN7 TSPYL5 TTK TUSC3 TYMS UBD UBE2C UCHL1 UPP1 VAMP8 VCAM1 VCAN VEGFA VSNL1 WASF1 WASF3 WNT5A ZIC1 ZNF217 ZNF365 ZWINT ZYX
Column: 41598_2019_43173_MOESM5_ESM.xlsx-Sheet1-Gene_List_A_500-Gene-Classifier
Caption: GBMs and normal brain tissue samples were obtained from The Cancer Genome **A**  Gene List A_500 Gene Classifier

Genes (15): ACSBG1 COL3A1 EGFR ETNPPL F13A1 FCGR2B LUM MBP MEOX2 NNMT PLP1 SEC61G SH3GL2 SNAP91 SOCS2
Column: 41598_2019_43173_MOESM7_ESM.xlsx-Sheet1-Gene_List_C_Identification_of_subtype_specific_genes_List_of_DEGs_between_3_GBM_subtypes_identified_using_ANOVA_with_pvalue_0_05_FC_2_TCGA_Cohorts
Caption: identify significant pathways (Supplemental 4, 3B) associated with the subtype specific genes (Gene List **C**)  Gene List C_Subtype Specific Genes

Paper: PMC6520485
